Paper: PMC11077368
Source: Rummagene, which extracts columns of genes from supplementary tables. Genes are given as human symbols even where the study used another organism, and not in the table's order.

Column: ijbsv20p2507s1.pdf-0-Gene_Human
Genes (11): STING1 PTGS2 SLC7A11 FTH1 IL17A CCL5 IL6 CXCL10 GPX4 ACSL4 GAPDH
